Paper: PMC9676246
Gene lists read by software from the paper's tables and supplementary files (Rummagene). Names were converted to human gene symbols, whatever the organism studied; row order is not kept.

Column: Table1.XLSX-gene-gene_symbol
Caption: Click here for additional data file
Genes (291): AAAS, ABCB6, ACSS1, ACSS2, ADH1A, ADH1B, ADH1C, ADH4, ADH5, ADH6, ADH7, ADORA2B, ADPGK, AGL, AGRN, AK3, AK4, AKR1A1, ALDH1A3, ALDH1B1, ALDH2, ALDH3A1, ALDH3A2, ALDH3B1, ALDH3B2, ALDH7A1, ALDH9A1, ALDOA, ALDOB, ALDOC, ALG1, ANG, ANGPTL4, ANKZF1, ARPP19, ARTN, AURKA, B3GALT6, B3GAT1, B3GAT3, B3GNT3, B4GALT1, B4GALT2, B4GALT4, B4GALT7, BIK, BPGM, BPNT1, CACNA1H, CAPN5, CASP6, CD44, CDK1, CENPA, CHPF, CHPF2, CHST1, CHST12, CHST2, CHST4, CHST6, CITED2, CLDN3, CLDN9, CLN6, COG2, COL5A1, COPB2, CTH, CXCR4, CYB5A, DCN, DDIT4, DEPDC1, DLAT, DLD, DPYSL4, DSC2, ECD, EFNA3, EGFR, EGLN3, ELF3, ENO1, ENO2, ENO3, ERO1A, EXT1, EXT2, FAM162A, FBP1, FBP2, FKBP4, FUT8, G6PC1, G6PC2, G6PD, GAL3ST1, GALE, GALK1, GALK2, GALM, GAPDH, GAPDHS, GCK, GCKR, GCLC, GFPT1, GFUS, GLCE, GLRX, GMPPA, GMPPB, GNE, GNPDA1, GNPDA2, GOT1, GOT2, GPC1, GPC3, GPC4, GPI, GPR87, GUSB, GYS1, GYS2, HAX1, HDLBP, HK1, HK2, HK3, HMMR, HOMER1, HS2ST1, HS6ST2, HSPA5, IDH1, IDUA, IER3, IGFBP3, IL13RA1, IRS2, ISG20, KDELR3, KIF20A, KIF2A, LCT, LDHA, LDHAL6A, LDHAL6B, LDHB, LDHC, LHPP, LHX9, MDH1, MDH2, ME1, ME2, MED24, MERTK, MET, MIF, MIOX, MPC1, MPC2, MPI, MXI1, NANP, NASP, NDC1, NDST3, NDUFV3, NSDHL, NT5E, NUP107, NUP133, NUP153, NUP155, NUP160, NUP188, NUP205, NUP210, NUP214, NUP35, NUP37, NUP43, NUP50, NUP54, NUP58, NUP62, NUP85, NUP88, NUP93, NUP98, P4HA1, P4HA2, PAM, PAXIP1, PC, PCK1, PCK2, PDHA1, PDHA2, PDHB, PDK3, PFKFB1, PFKFB2, PFKFB3, PFKFB4, PFKL, PFKM, PFKP, PGAM1, PGAM2, PGAM4, PGK1, PGK2, PGM1, PGM2, PGM2L1, PGP, PHKA2, PKLR, PKM, PKP2, PLOD1, PLOD2, PMM2, POLR3K, POM121, POM121C, PPFIA4, PPIA, PPP2CA, PPP2CB, PPP2R1A, PPP2R1B, PPP2R5D, PRKACA, PRKACB, PRKACG, PRPS1, PSMC4, PYGB, PYGL, QSOX1, RAE1, RANBP2, RBCK1, RPE, RRAGD, SAP30, SDC1, SDC2, SDC3, SDHC, SEC13, SEH1L, SLC16A3, SLC25A10, SLC25A13, SLC2A1, SLC2A2, SLC2A3, SLC2A4, SLC2A5, SLC35A3, SLC37A4, SOD1, SOX9, SPAG4, SRD5A3, STC1, STC2, STMN1, TALDO1, TFF3, TGFA, TGFBI, TKTL1, TPBG, TPI1, TPR, TPST1, TXN, UGP2, VCAN, VEGFA, VLDLR, XYLT2, ZNF292

Column: Table3.XLSX-Sheet1-Gene_symbol
Caption: Click here for additional data file
Genes (47): ADORA2A, BTLA, BTNL2, CD160, CD200, CD200R1, CD244, CD27, CD274, CD276, CD28, CD40, CD40LG, CD44, CD48, CD70, CD80, CD86, CTLA4, HAVCR2, HHLA2, ICOS, ICOSLG, IDO1, IDO2, KIR3DL1, LAG3, LAIR1, LGALS9, NRP1, PDCD1, PDCD1LG2, TIGIT, TMIGD2, TNFRSF14, TNFRSF18, TNFRSF25, TNFRSF4, TNFRSF8, TNFRSF9, TNFSF14, TNFSF15, TNFSF18, TNFSF4, TNFSF9, VSIR, VTCN1
